Paper: PMC13661236
Gene lists read by software from the paper's tables and supplementary files (Rummagene). Names were converted to human gene symbols, whatever the organism studied; row order is not kept.

Column: 41556_2026_2057_MOESM4_ESM.xlsx-human_main_fibro_signatures-Hm_Gene
Genes (100): ABCA6 ABCA9 ADAMTS15 ADAMTSL1 ADAMTSL3 ANGPTL1 ARL4C C17orf58 CADM3 CADPS CBLN4 CCN4 CDC42EP3 CECR2 CFAP210 CLEC3B COL6A6 COL8A2 COLGALT2 CTHRC1 CXCL14 DGKI DPT DUSP6 EMILIN2 F13A1 FBXO32 FILIP1 FNDC1 FOXO3 FRY GPBAR1 GPR68 GREM1 HMGCLL1 HOPX HSD17B6 IGSF10 KIF26B KLF15 LAMP5 LONRF2 LOXL2 LRRC15 LRRC32 MAMDC2 NALF1 NCALD NEGR1 NIBAN1 NOX4 NTM NTNG1 NUAK1 PCSK1N PDGFC PHLDA2 PID1 PLD5 PLPP4 PODNL1 POSTN PRAG1 PRLR PTGDR RADIL RAI14 RELN RSAD2 SCARA5 SEMA3B SEMA4A SHB SHISA2 SLC16A9 SLC1A2 SLC24A2 SLC35F1 SLC6A6 SLC8A1 SNCG SPDYA SPRY2 SYNDIG1 TAGLN TBC1D2 TC2N TDO2 TMEM132A TMEM132C TMEM158 TNFRSF12A TNNT3 TPD52L1 TPST2 TRHDE TRIM59 TSPAN2 VLDLR ZBTB16

Column: 41556_2026_2057_MOESM4_ESM.xlsx-human_P_fibro_subset_signatures-names
Genes (229): ABCB5 ACE ACKR3 ACSL4 ADAMTS16 ADAMTS4 ADAMTSL2 ADCYAP1R1 ADH1B AIF1L ALPL ANGPTL7 ANK3 ANPEP APOD ARHGEF28 ARL17B B3GALT1 BCAT1 BCHE BMAL1 BMP7 BMP8A C11orf91 C12orf75 C17orf58 C7 C8orf34 CA12 CADM3 CADPS CALCRL CAPN12 CCDC3 CCL2 CCN1 CD24 CD274 CD38 CDC42EP3 CDH19 CECR2 CFD CITED2 CLDN1 CLEC3B CLIC3 CLMP CMKLR1 COL10A1 COL1A1 COL4A3 COL4A4 COL6A6 COL9A3 CSF3R CTTNBP2 CXCL1 CYB5D1 DCC DDX3Y DLEU7 DLGAP1 DPP4 DUSP6 EDNRA EDNRB EFCC1 EIF1AY EMILIN2 EMILIN3 ERG FABP5 FBN2 FMN1 FMN2 FMNL3 FMO3 FOXD1 FOXS1 FRAS1 FRMD4B FRY FZD2 GALNT17 GJB2 GPC5 GPRC5D HAS1 HES1 HEYL HK2 HLA-DRA HLA-DRB1 HMCN2 HMOX1 HOPX HPGD HS3ST5 ID1 IDI2 IGSF10 IL6 INHBA ITGA6 ITGA8 ITGB4 ITGBL1 KCNB2 KCNK5 KCNQ3 KDM5D KIAA1671 KLF15 KLF5 KLHL4 KRT222 LAMP5 LIF LMNB1 LONRF2 MAMDC2 MARCHF3 MASP2 MCTP1 MFAP5 MFSD2A MFSD6 MIA MT-ATP8 MT-ND3 MT1A MYBPC1 MYEF2 NALCN NAV2 NEDD4L NEK10 NLGN1 NLGN4Y NPY1R NR6A1 NUP210L OGFRL1 P2RY14 PALMD PCDH15 PCDH19 PDGFC PDZRN4 PHLDA1 PI16 PIEZO2 PKD1L2 PLA2G2A PLA2G7 PLD5 POSTN PPARG PRLR PTGDS PTGS1 PTPN5 PTX3 RAMP2 RANBP17 RBFOX1 RDH10 RELN RGN RGS2 RGS6 RHOB RND3 RNF150 RPRM RPS4Y1 RRS1 SBSPON SCN7A SEMA3B SFRP1 SFRP5 SGCG SGIP1 SHISA6 SHOX2 SLC16A9 SLC22A3 SLC2A1 SLC39A14 SLC4A4 SLC6A6 SLC7A5 SLC8A1 SLCO1C1 SLCO5A1 SLPI SNAI1 SPRED2 TAC1 TES TEX26 TM4SF1 TMEM108 TMEM132C TMEM233 TNFAIP6 TNFSF14 TNFSF9 TNNC1 TNS3 TPD52L1 TRABD2B TSPAN18 TSPAN8 TUBB2B UBASH3B UCK2 UNC5B USP9Y UTY VIT VWA2 WFDC1 WNT10B WNT2 WNT6 ZFY

Column: 41556_2026_2057_MOESM4_ESM.xlsx-human_P_fibro_subset_signatures-Hm_Gene; 41556_2026_2057_MOESM4_ESM.xlsx-human_P_fibro_subset_signatures-name
Genes (210): ABCB5 ACE ACKR3 ACSL4 ADAMTS16 ADAMTS4 ADAMTSL2 ADCYAP1R1 AIF1L ALPL ANGPTL7 ANK3 ANPEP APOD ARHGEF28 B3GALT1 BCAT1 BCHE BMP7 C11orf91 C12orf75 C17orf58 C7 C8orf34 CA12 CADM3 CADPS CALCRL CAPN12 CCDC3 CCN1 CD24 CD274 CD38 CDC42EP3 CDH19 CECR2 CFD CITED2 CLDN1 CLEC3B CLIC3 CLMP CMKLR1 COL10A1 COL1A1 COL4A3 COL4A4 COL6A6 COL9A3 CSF3R CTTNBP2 CYB5D1 DCC DDX3Y DLEU7 DLGAP1 DPP4 DUSP6 EDNRA EDNRB EFCC1 EMILIN2 EMILIN3 ERG FBN2 FMN1 FMN2 FMNL3 FMO3 FOXD1 FOXS1 FRAS1 FRMD4B FRY FZD2 GALNT17 GJB2 GPC5 GPRC5D HAS1 HES1 HEYL HK2 HMCN2 HMOX1 HOPX HPGD HS3ST5 ID1 IDI2 IGSF10 IL6 INHBA ITGA6 ITGA8 ITGB4 ITGBL1 KCNB2 KCNK5 KCNQ3 KDM5D KIAA1671 KLF15 KLF5 KLHL4 KRT222 LAMP5 LIF LMNB1 LONRF2 MAMDC2 MASP2 MCTP1 MFAP5 MFSD2A MFSD6 MIA MYBPC1 MYEF2 NALCN NAV2 NEDD4L NEK10 NLGN1 NPY1R NR6A1 NUP210L OGFRL1 P2RY14 PALMD PCDH15 PCDH19 PDGFC PDZRN4 PHLDA1 PI16 PIEZO2 PKD1L2 PLA2G7 PLD5 POSTN PPARG PRLR PTGDS PTGS1 PTPN5 PTX3 RAMP2 RANBP17 RBFOX1 RDH10 RELN RGN RGS2 RGS6 RHOB RND3 RNF150 RPRM RRS1 SBSPON SCN7A SEMA3B SFRP1 SFRP5 SGCG SGIP1 SHISA6 SHOX2 SLC16A9 SLC22A3 SLC2A1 SLC39A14 SLC4A4 SLC6A6 SLC7A5 SLC8A1 SLCO1C1 SLCO5A1 SLPI SNAI1 SPRED2 TAC1 TEX26 TM4SF1 TMEM108 TMEM132C TMEM233 TNFAIP6 TNFSF14 TNFSF9 TNNC1 TNS3 TPD52L1 TRABD2B TSPAN18 TSPAN8 TUBB2B UBASH3B UCK2 UNC5B USP9Y UTY VIT VWA2 WFDC1 WNT10B WNT2 WNT6

Column: 41556_2026_2057_MOESM4_ESM.xlsx-human_PDA_CAF_subset_signatures-names
Genes (93): ABI3BP ABL2 ANGPTL4 ANKRD28 ANXA1 C3 CADPS CAMK4 CARF CC2D2B CD44 CELF2 CFD CLEC2D CLU COL10A1 CORIN CRABP2 CREB5 CRIP1 CSRNP3 CST1 CXCL12 CXCL2 CYP26A1 DCLK1 DEPP1 DSG2 DUSP1 EIF1AY ELL2 EMP1 F13A1 FOSB FOXS1 GLIS3 GLRB IER3 IGF1 IGFBP3 IGFBP6 IQGAP2 ITGA5 JARID2 JUP KDM5D LHFPL2 LMNA MEDAG MGP MGST1 MMP11 MMP28 MT1E MT1X MT2A NAMPT NFATC2 NKD1 NLGN4Y NPR3 PATJ PCSK1N PDK4 PIK3IP1 PLA2G2A PPP1R14A PRDM1 PTGDS PTX3 RAPGEF5 RARRES1 RGCC ROBO2 RPS4Y1 S100A10 SDC1 SEL1L3 SERPINE1 SFRP1 SLC19A2 SLC24A2 SLC6A6 SLIT3 TMEM130 TNFRSF12A TRPC4 UAP1 USP9Y UTY ZFY ZNF365 ZNF737

Column: 41556_2026_2057_MOESM8_ESM.xlsx-Malignant_vs_CP_Ductals-Hm_Gene
Genes (48): ALDH1A3 ALK ANTXR1 ANTXR2 ATP2C2 ATP8A1 BACE2 BASP1 BCAR3 BICDL1 CELF4 CLDN18 CNKSR2 CPE DLGAP1 EMP1 FN1 FRMD5 GDA GRIK4 HDAC9 HK2 HMGA2 IGF2BP2 IRS1 KLF12 KLHL1 KRT20 LYPD6B NAV3 NPNT NT5E PCSK6 PIR PLAC8 PLXNA4 PPARG PTPRR SAMD5 SEMA3E SLIT2 SPTSSB ST8SIA6 STYK1 SULF2 SYTL2 TFF1 TLL1

Column: 41556_2026_2057_MOESM8_ESM.xlsx-Ductal_1_vs_Ductal_2-Hm_Gene
Genes (47): ADAM28 AGR2 ANXA10 AP3B2 ASNS ASPA ATG9B B3GNT3 BCAS1 CAPN13 CELA1 CHIT1 CXCL17 DOK6 ERN2 F5 FAM3B FHL2 GATA4 GREB1L GREM2 ITPRID1 KCNJ15 LEMD1 LGALS12 LRIG3 MGST2 NALCN NDNF NLRC4 ONECUT3 PAPSS2 PGC PLA2R1 PLS1 REL SHISA6 SLC26A9 SLC7A11 SLC9A2 SLC9A4 SMOC2 SYT16 TMPRSS4 TNFRSF21 TNS4 VSIG1

Column: 41556_2026_2057_MOESM8_ESM.xlsx-Ductal_1_vs_Malignant-Hm_Gene
Genes (47): ACSS3 ANPEP AP3B2 ARHGAP28 ASNS BCL11A CBLIF CCKAR CCSER1 CFAP47 CHIT1 CLPS CPQ CUX2 DAB1 DDO DOK6 ENGASE ERBB4 FAM174B FIGN FOXP2 GREM2 GRK3 HDGFL3 INTS6L ITGA9 ITPRID1 KCNJ15 LAMA4 LCP1 MDGA2 MFGE8 MGMT MYO16 NAA80 NKD1 OAS2 PGC PIGR RASGRP1 SGSM1 SLC16A7 SLC9B2 SMOC2 SNTB1 TMEM178B

Column: 41556_2026_2057_MOESM8_ESM.xlsx-Ductal_2_vs_Ductal_1-Hm_Gene
Genes (48): ADAM33 ADAMTS6 ANGPT1 CASP12 CHST9 CP CRP DCDC2 DPP4 EGFLAM ERBB4 FGF12 FGFR1 FMO2 FRAS1 GRB10 GRM3 HHEX IGF1 IGFBP7 ILDR2 KALRN KANK1 KCNMA1 MPPED2 NGF PAH PDE4B PKHD1 PLPPR1 PROX1 PRTG RELN ROR1 SIM1 SLC16A12 SLC38A4 SOBP SPOCK3 STXBP6 SYT7 TMTC1 TNS1 TRABD2B VEPH1 WNT5B ZBTB16 ZNF521

Column: 41556_2026_2057_MOESM8_ESM.xlsx-Ductal_2_vs_Malignant-Hm_Gene
Genes (47): ADAM33 ADCY2 ANGPT1 ARNT2 C3 CCSER1 CTNND2 DAB1 DDO DPP4 DPYD ERBB4 EVC2 FGF12 FGFR3 FIGN FMO2 GPT GRB10 GRM3 IGF1 ILDR2 ITGA9 KCNH8 KCNMA1 LIMCH1 LRRIQ1 METTL24 MPPED2 NR5A2 ONECUT1 PAH PCP4L1 PKIA PLCB4 PLPPR1 PRKG1 PRTG RELN SIM1 SLC16A7 SLC38A4 SLC5A1 SNTB1 SOX6 SYT7 ZBTB16

Column: 41556_2026_2057_MOESM9_ESM.xlsx-top50_CAF_KO_vs_all_CP_fibro-Hm_Gene
Genes (49): BPGM BRINP3 CCN2 CCN4 COL11A1 COL12A1 COL8A1 CRLF1 CTHRC1 CXCL14 DDAH1 DKK2 EDIL3 ENPP1 FBN2 FHL2 FHOD3 GABRB3 GCNT4 GLIS1 GNA14 HEYL HK2 HMGA2 HS6ST2 INSC JPH2 LAMA1 LEF1 LTBP2 MEGF11 NAV3 NCAM1 P4HA3 PMEPA1 RUNX1 RUNX2 SERPINE1 SERPINE2 SHC4 SLC20A1 SLC2A1 SP6 SPRY1 STAC SYTL5 TAFA2 TNC TNFSF8

Column: 41556_2026_2057_MOESM9_ESM.xlsx-top50_CAF_WT_vs_all_CP_fibro-Hm_Gene
Genes (48): BRINP3 CACNA1C CCN4 COL11A1 COL12A1 COL8A1 CRLF1 CTHRC1 CXCL14 DDAH1 DKK2 EDIL3 FBN2 FHL2 FHOD3 GABRB3 GDNF GLIS1 GNA14 HEYL HMGA2 HS6ST2 INSC JPH2 KCNMA1 LAMA1 LEF1 LTBP2 MASP1 MEGF11 NAV3 NCAM1 ONECUT2 P4HA3 PMEPA1 RUNX1 RUNX2 SERPINE1 SERPINE2 SHC4 SP6 SPRY1 STAC SYNDIG1 TAFA2 THBS2 TNC TNFSF8

Column: 41556_2026_2057_MOESM18_ESM.xlsx-Antibodies_for_Western_blot-Antibody
Genes (5): CDKN2D DPP4 SOX4 SOX9 STAT3

Column: 41556_2026_2057_MOESM18_ESM.xlsx-Antibodies_for_multiplexed_IF-Antibody
Genes (14): CD34 CD44 CDH1 FN1 KRT19 MUC5AC NCAM1 PDPN RUNX1 SOX9 SPP1 STAT1 TNC WT1
